Paper: PMC7484178 (part 3 of 3)
Source: Rummagene, which extracts columns of genes from supplementary tables. Genes are given as human symbols even where the study used another organism, and not in the table's order.

Column: mmc4.xlsx-6_T-cell_Clusters-gene
Genes (1964): DNPH1, S1PR1, SGO2, SPCS3, VCL, SPCS2, TMPO, KNL1, PGAM1, ILF2, MAPRE2, HMGB3, MALT1, SMC4, FCGR3A, EIF4A2, NAA15, ATAD2, CORO1C, SLC7A5, CMC1, FBXO5, CDC6, TOPORS, CDKN1B, PATL2, TTC39C, SEC13, DPM2, CNN2, USB1, GPR18, POR, GSE1, AUTS2, RBM39, TMEM154, EEIG1, WARS1, ZNF266, TFDP1, DHRS7, HSPH1, PRELID1, KBTBD4, GRSF1, ZNF331, RIPOR2, CBX5, PXN, EFTUD2, CACYBP, ASF1B, HMGN2, VDAC3, RPL30, TRIM38, AP1M1, ZC2HC1A, H2AZ2, OSTF1, H2AZ1, PTPN12, TPGS2, ENO1, HLA-DMA, SESN2, LYRM4, DAPP1, RCC2, YES1, SC5D, CNOT6L, PARP8, DPP9, SERPINB1, ATXN10, PTMA, RALA, CD2BP2, RPS13, ANAPC11, BASP1, SLCO4C1, PUM1, PTPRE, MTF2, CEP78, RACGAP1, AGTRAP, KIFC1, RRM2, KIF18B, SYNGR1, CCND3, MAN2B1, PCMT1, EIF4EBP1, SSH2, LMNA, ETV7, SAR1A, EIF2AK2, USP18, ACTL6A, IL7R, IKZF1, RPA2, DNAJB4, GUSB, RPS27A, ADGRG5, PKM, PFKP, SLC30A1, BAZ1B, CENPK, EXOSC9, RGS1, PPP4C, PFKL, FIBP, KLHL6, H1-2, NDUFB3, ATP1B3, BST2, PNP, GBP3, TSPAN32, RAB30, CD38, ADGRG3, FASLG, SSR2, NCAPH2, LTB, OXCT1, USP48, SOCS2, NONO, TPP1, MYBL1, MZT2B, CD244, AGTPBP1, HS3ST3B1, LCP1, MAD2L2, TP73, CAPNS1, AHSA1, PHF11, VPS25, AIP, RPN1, GAB3, SNRPD1, RALY, VCP, EFCAB14, ZGPAT, SSR3, KIR2DL3, ITGAL, LDHB, RBM14, IFI27, PLEKHA1, YWHAE, PDCD1, GNLY, LITAF, KLRC2, ELP5, NLRP6, WNK1, PSMA7, UBC, TWF2, FAM107B, CD63, TARP, ACOT7, NSD2, RTCB, BRD7, HDAC3, NOL9, RPL7A, MIS18BP1, PSMC2, PPA1, RIN3, SKIL, EEF2, PDE3B, NHERF1, RGS16, PRKDC, UNG, TALDO1, MYH9, ATP5F1B, CYB561A3, TIGIT, GRAMD1A, XRN1, THRAP3, S100A10, AGPAT5, CLNS1A, SNRNP25, CD300A, DTHD1, GALM, MDM2, MRPL58, SLC15A4, SLC35F6, BATF, RPS4X, ECI1, BHLHE40, CD44, IRAK1, KIR3DL2, C1orf56, PSMC4, TOGARAM1, THEMIS2, DBI, CST3, UBE2C, JUNB, SNX9, NDUFA9, CD79A, IFI44, PIAS1, MCMBP, IKZF2, AEBP2, KCTD10, USP28, UFD1, PDHB, SLC25A39, GBP4, TMC6, FGR, HLA-DRB5, ACAA2, LMAN2, JAK1, EXOSC5, TMEM184B, UQCRC1, AOAH, ZNF101, DDX3X, SUPT16H, FEZ1, GPR183, IRS2, AREG, DECR1, WDHD1, GNPTAB, PSMA3, TRIB1, CD2, RHOC, SIRPG, ETS1, SPN, KRT81, KEAP1, ABT1, VRK1, GLRX3, PSAT1, TMEM106B, APOOL, CDT1, TENT4B, RAB27A, MAD1L1, CSRNP1, SLC25A5, NDUFA12, GNL2, CCL3L1, PIP4K2A, KRT86, FH, SKA2, SRSF7, IQGAP2, PSMB1, LEPROTL1, NDFIP2, UBE2S, PARP1, GTF3C6, XAF1, FKBP3, DNAJB9, SMARCA2, EHD1, PFDN5, PPP1CA, B3GNT7, OAS1, ENPP4, TMCC3, LIMD2, HLA-DMB, CHST2, APOBEC3D, CYTIP, CCL4L1, ENOPH1, JCHAIN, RPL32, CHD1, ISG20, ARPC2, ACP5, PAFAH2, HNRNPLL, ZFP36, SDHD, SGO1, MTHFD2, MPZL3, PIK3AP1, CCR6, HSPE1, GSN, RPS23, PGM1, JMY, IFNGR1, USP11, PLK1, NHP2, MAP2K1, UTP6, PPM1G, GPR171, NEU1, CRIP1, COPZ1, AATF, RNF130, RTKN2, ARPC5L, MED30, CREG1, WDR1, IFI44L, TCF25, EAPP, UMPS, TPST2, LYN, ANKRD10, CADM1, STOML2, ARL8B, BUB3, TUBA1B, MYDGF, MMS22L, DDX1, HAVCR2, CD247, P2RY10, F5, LDLRAD4, MX2, SFPQ, APMAP, STING1, LPAR2, GUCD1, CCDC167, CDK4, SERBP1, HSPA1B, PTPN7, CASP1, RPLP2, GLUD1, GZMB, ZC3H12A, CIT, LYZ, MAT2A, C1orf162, FLNA, ODC1, TIPIN, RPL10A, ING3, TEDC1, ANP32E, RPS12, PAICS, PIM3, CD27, DIAPH3, MOB3A, LAT2, RPL10, TK1, STX11, SPEN, RESF1, PSMD7, S100A6, HSP90AA1, KLF6, CCT6A, DOCK5, LIG1, MGAT2, LIX1L, CHMP5, IL32, NOL4L, YWHAH, STIP1, MDH2, HINT2, AQP3, STAT2, DDX56, TXN, MTPAP, SNRNP70, COX6A1, PSMA4, PSMB5, JUND, GNGT2, CEP152, PRDX4, SLC71A1, MAFF, TAF9, NFYC, SERTAD1, EXOSC2, RAB29, GLCCI1, GADD45B, COQ5, ENC1, CD47, ZCCHC17, CCNT1, YIF1B, TRAF1, TUBB2A, DDX39A, MAT2B, NCF4, ARL4A, CD68, BRCA2, TTC19, RPL36, CHST12, PHGDH, COPS3, GLUL, PPM1K, C3AR1, PTGER2, HNRNPA0, GPS1, HNRNPF, USP36, UTP4, PNPLA2, MAP3K2, PSMA2, CXCL16, ETFB, SUMO2, DBNL, TMEM106C, BCL6, HSPA14, MT2A, CASZ1, IL18RAP, TMBIM1, MRPS18B, LRR1, COPB1, CLU, SRSF8, PRIM1, MRPL37, MCM3, NECAP2, GAPDH, ZNF574, MCM5, SDCBP, IER2, PSMC6, RIPK2, RBM17, RPL11, ARF6, TENT5A, ACTR3, GZMK, KIF22, LIMS1, MVP, PSMC3, RPL12, TANGO2, FOXP3, IGFLR1, MAP3K8, CYC1, EXOSC8, TMEM14C, H1-4, CD8B, SAT1, BAG3, PSMB4, ZKSCAN1, DOK2, TRIM59, TMED1, NABP2, IRAG2, CHAF1A, BTN3A2, ATP1A1, SKA3, RNASEH2A, OSBPL5, HMGB1, HADH, GNAL, NT5C, SRP9, POC1A, CDK1, BIRC5, APTX, CARS1, E2F1, TET2, LMNB1, TSLIG1, MRTO4, LAPTM5, INSIG1, CDCA5, NAA50, ICOS, CLNK, PREB, RNF213, TCF19, ZWINT, LTV1, SIPA1, RPN2, CYP51A1, ISG15, CANX, SNRPD2, TPT1, TNFRSF25, P2RX5, NAP1L1, LAYN, TRAF2, NCAPG, GOSR2, CD8A, FCER1G, SP100, PRRG4, UCK2, USP39, COMMD8, TMEM167A, CENPF, TRIM14, NUSAP1, ASL, CLN6, HEXA, CDR2, DCTN6, PSMD3, ATP5PF, TGFBR3, IFI35, YTHDF3, LIMK2, ZNF207, NKG7, SNRPE, PARP9, CTSD, GNA15, UBE2I, GK5, PHTF2, DENND3, C1QA, PPP1R16B, DONSON, CCNE1, TNFSF8, CENPE, COX8A, FCGRT, TANK, SLC38A2, RPL35, HAUS1, IRAK4, CCR7, CORO1A, ATP5MC3, RPS9, RPS29, HMMR, MAGEH1, SOX4, TYROBP, TERF1, PRKX, SRGN, RAD51, XRCC6, GIMAP7, LIME1, IRF2, LCP2, GBP2, NCALD, CCL4L2, CFL1, ZEB2, PSMD4, PARK7, RFC5, XBP1, RSRP1, DLGAP5, DEK, DUSP2, ARL4C, C19orf12, SEPHS1, HSD17B10, CTSB, DPP3, CLPTM1L, DAAM1, HAPLN3, CXCL13, PFN1, GTF3C1, MRPL39, OTUD4, DNMT1, RCC1, RNF149, SHCBP1, NUF2, TC2N, ITGB2, OAS3, FGFBP2, MED29, POLD1, LAIR1, P2RY8, ZNF165, RPL13A, KLF2, SYK, NCR3, NAA10, ZNF136, TBCC, FAM111B, RRBP1, RPL36A, ATP5MC1, RPL41, IFI16, FHIP2A, SIAH2, FRMD4B, ITPRIP, TAGAP, NCR1, PSMD1, SORL1, HNRNPK, CD6, JUN, RPS25, DGKA, TNFRSF4, THOP1, FBLN7, SAAL1, HLA-DQB1, CHP1, CRBN, RGS2, MRPL51, RUVBL2, FYN, RNF38, HNRNPM, PDLIM1, IL1R2, HES6, GK, ACADM, GPR65, RASSF5, EIF5A, CX3CR1, MTCH2, RGS13, LMNB2, IFIT2, LGALS9, CCNF, COPA, ALG3, RAN, EIF6, RANBP2, RPS21, S1PR2, EFHD2, PER1, TRAT1, TIMM13, CDCA4, ZWILCH, COX5A, AURKA, EIF3I, PSMC1, NELFE, CAPG, RBPJ, SMCHD1, SLBP, ADIPOR1, SYNCRIP, HACL1, IER3IP1, TPI1, NDUFA10, RBM19, TNFSF10, GSTM1, CENPA, MRPL12, RAMP1, ALDOA, IGFBP7, MIF4GD, KIF4A, CEMIP2, RGS3, PDCD4, PLIN2, UBASH3A, ARPC5, ELL2, CMAS, CUL5, EMC7, GBP5, TRAPPC10, FKBP5, PHF19, TMEM259, TAB2, CTSZ, RPL23A, CDV3, SELPLG, SMC3, MCM2, LY6E, NDUFAF1, ATP5PB, CHTOP, IQCN, TNFAIP3, NDUFS8, USP1, HMBS, UBB, PPP2CA, BCL2L11, NME1, TRIM5, SNAP23, FARSA, EIF2B2, MYO1F, NFKB1, MRPL3, DHX58, TTC38, FAM89B, FOXO1, CMTM6, NFE2L2, RNF166, PIK3IP1, RUNX3, RPA3, VSIR, CRELD2, SUN2, IL10RB, DCTPP1, SOCS3, PRSS23, ACTG1, MCL1, PCED1B, PRC1, TMEM140, BIRC3, MS4A1, DSN1, LGALS3BP, HERPUD1, RBBP4, ITGA5, ARHGEF1, GATA3, PIM2, HNRNPD, STT3A, DCTN2, CLSPN, FAU, HIPK1, MYBL2, ZFAND5, ACAT2, DUSP10, FAF2, SH2D1A, RPL28, RPL37, PVRIG, RAP1GAP2, LAT, SRPK2, FEN1, SNRPB, RPL9, AKR1B1, MBOAT1, RASSF7, CCDC28B, SNRPD3, PSMA1, BIN2, CERS5, BCKDHA, SARDH, XPO6, VAV3, SCCPDH, PPP1R2, REL, IRF8, HLA-C, CTBP1, SMC1A, ITM2A, PSMA5, HOPX, CSK, POLD4, CTBP2, NR3C1, ZFP36L2, KIAA0319L, PLOD1, OAS2, ZAP70, FURIN, SAMD9, TMEM216, ABCA1, ARAP2, MZB1, CTLA4, ID2, CCDC69, GTF2A1, HDAC1, UPP1, PPP1R14B, CHORDC1, HNRNPA1, PLEKHA2, IFITM1, NR1D2, DPYSL2, EIF2S1, H4C3, ETF1, NUP98, GLRX5, NMI, CAMK1, RPS20, CHN1, NDUFAB1, TBC1D10C, CDKN1A, MLLT3, GFOD1, CD160, COTL1, ANXA6, HMOX2, RAP2B, HAUS8, ECHS1, KCNA3, DDIT3, MAK16, SKA1, DNAJB1, FMNL1, DUSP4, BARD1, PEX2, NAPA, CNOT8, SLC27A2, CALHM2, KIF23, PHLDA1, DUSP16, CBFB, CNP, PRDM1, WDR18, PSMD13, TESPA1, TMIGD2, LTA, MAD2L1, UBE2L6, RANBP1, CD99, HAT1, RBCK1, TAP2, HLA-DRB1, CD28, RHBDF2, MCM4, HSP90B1, NUP93, ETFA, RSAD2, ILF3, TMEM181, SERF2, H1-5, KIR2DS4, AKR1C3, TMBIM4, EIF2S3, NCAPH, DGKD, SDC4, CD55, DDX5, BRMS1, SSR1, PHB1, ARRB1, ATIC, PCNA, MIS18A, LSP1, WDR54, MYD88, CSF1, LEF1, CCT8, PTTG1, PUF60, ASPM, TRERF1, XCL2, APBA2, ST6GALNAC6, HOXB2, ARPC3, BPGM, CCNA2, FCRL3, RHBDD2, STAT1, GGCT, NRM, LAX1, GBP1, SRSF6, PTPN18, UHRF1, POLD3, USP22, STARD3NL, CISH, DNAJC3, DENND2D, ADAP1, VPS45, GRB2, CXXC5, SELL, APOE, SPTAN1, CD52, AFAP1L2, TACC3, ABCF3, PTPRC, CD53, RAD23B, CITED2, APOBEC3B, RAD21, TRIM13, PPP2R5E, KDSR, NEIL3, DHFR, SLA2, CNIH1, NUCKS1, HIRIP3, ISG20L2, CACUL1, RAB37, PSMD14, HMGA1, SH3BP5, STX8, SLA, PIN1, TMEM71, HNRNPR, ARPC4, SBK1, RPL21, COMMD3, RHEBL1, GYG1, SLC2A3, RNF10, PBK, BUB1, KCNN4, CLIC3, MTHFD1, LRRC61, RFC4, HBP1, GNAS, NMUR1, FAM222B, TPM4, PHF20, ITGAM, HPRT1, DNAJC9, RUNX2, KHDRBS1, UBA3, SARAF, DERL3, SOD2, PPIF, GGA2, GNG2, NOAZFP, LMAN1, TNFRSF14, CORO1B, RPS28, MAPKAPK3, KLRF1, C16orf54, YWHAQ, HLA-F, KPNA2, TIMELESS, PDE4B, METRNL, TES, KCNAB2, GIGYF1, SRP68, NUCB2, FOS, TXNDC9, ZEB1, OASL, RAD51C, ATXN7, CEBPB, ZNF683, OTULIN, FLII, NUDT21, TIPRL, SLC43A3, FBXO21, IL2RA, TOR3A, TNIP2, REX1BD, MRPL18, GNA13, CDCA8, EEF1D, POLDIP2, RAP1B, STAT3, CALM1, CAP1, MAL, CDCA3, GMPS, RPL36AL, IKBIP, SLC39A3, NUP62, SGPL1, NCAM1, COG1, DSTN, B4GALT1, ILK, CLEC2D, CXCR4, NEDD9, CNDP2, RASGRP2, ADRB2, FBXO34, THOC6, GADD45A, MRPL16, CDC20, GTF2F2, MYL12A, MLC1, ENTPD1, PTGDS, CENPM, TRABD2A, DDX60, TOP2A, CIRSR, ADD3, SYNE2, CTSH, CARD11, TFDP2, MAPK1, HJURP, HDAC2, SLFN13, SNRPA1, PSME2, ZDHHC12, NGRN, CSDE1, NR4A3, GALNT1, IDH2, WDR77, NSMF, RPL27, MINDY2, E2F2, FCRL6, TXN2, GPR34, SH3BP2, MCRS1, PFKFB3, IRF1, NDUFS3, CREBBP, FAM53B, UBE2T, SRI, G3BP1, DCXR, RPL19, PIK3R1, IL6ST, LETM1, TMEM209, GSTP1, INPP5D, NT5C3A, TRIM22, PSMD8, GALE, RASSF1, PDIA4, DCPS, THAP5, TUBB, IGLL5, PLK3, KIF11, PSME4, VDR, CPT1A, HLA-DQA1, RORA, SSBP3, TMEM33, SNRPG, AKIRIN1, SERINC1, VDAC1, SPON2, FAM3C, YARS1, MRPL13, JOSD1, RPL18A, HMGN1, ADAM8, CCT5, IFIH1, SNAP47, H1-3, GFUS, CD4, GINS2, HNRNPA2B1, LILRB1, TYMS, GORASP2, TMEM138, CTSW, SHKBP1, MLEC, GSAP, DKC1, CSNK1D, PSAP, RAD51AP1, PPT2, NPM1, PPIB, THBS1, ERH, EIF1B, PRMT1, SNRNP40, EGR1, ECE1, CEP55, SFXN1, SRPRB, EIF3E, TIFA, ODF2L, NXF1, IFI30, UBE2F, ERAL1, CDC45, ADH5, GSPT1, TAPBPL, SH2D1B, FOSL2, FAS, APOBEC3G, RIGI, SRM, SYNE1, ERAP2, NAB1, DTX3L, H3-3B, TLE1, RPL39, ARID5B, SLC1A4, SIGIRR, FLOT1, SYNGR2, BUB1B, CDCA7L, SLAMF1, GMNN, ST3GAL1, RRM1, TGIF1, CCL5, HSPD1, CTSC, RNF181, UNC50, STK17B, RUVBL1, PFDN1, ATF3, MRPS34, CENPH, PDS5B, TREX1, ZBTB16, CDKN2D, TBXAS1, BZW2, PLPP1, KCTD9, IPCEF1, TESC, NFKBIB, TMSB4X, ACTB, KIR3DL1, DTL, PSTPIP1, PSMB6, FES, IFI6, HSD17B7, RPL35A, EOMES, PPIA, ATP5F1C, FANCI, TUBB6, GPR132, LATS2, CHEK1, ATXN1, HLA-DRA, SLC16A3, CSTF2T, NUDT1, DTYMK, PAQR4, SNRPC, EZH2, SDHB, CENPU, AURKB, NIBAN1, SETBP1, WSB1, MYADM, SAMD9L, ARID5A, IDI1, LMBRD1, TBX21, RMI2, TYMP, C1QB, HAUS3, CUL9, PAXX, STAMBPL1, CREM, RPL18, ATXN7L3B, NOP53, RPL5, RPS19, KLRB1, DEDD2, UBE2V2, RNF19A, ADAR, CHMP1A, DCLRE1C, GPR25, PAF1, ATM, CENPN, ZFP36L1, MRPL22, GSTO1, CCSER2, LDHA, TOB2, GGH, IRF9, COLGALT1, KIF20B, ALYREF, SAMD3, NLRP7, CAPZA1, RPS8, MX1, ZNRF1, RBBP7, EIF3B, GHITM, TNF, ADAM10, GNG5, IL6R, HNRNPAB, HMGN3, CXCR2, ISOC1, RHOA, PTGDR, UCP2, POLD2, RPL7, PLEK, CD82, CXCR3, MGME1, CDC42SE1, VPS37B, KIR2DL4, RAB5A, YPEL1, TLE5, EIF3M, MELK, KIR2DL1, IRF4, ADAM19, PDLIM2, GOT2, LMBR1L, RPL34, CDCA2, IFIT5, BRCA1, RHOH, ORC6, PPP1R8, PHACTR2, CD3D, SHMT2, NABP1, TRIP13, OAT, SH3TC1, RPL27A, ABI3, SYTL1, TKT, CALM3, POFUT4, VIM, SP110, PLSCR1, B3GNT2, MBP, MDH1, OXSR1, EIF2B1, CNOT2, EPG5, TRAP1, PSMD2, NR4A2, POMP, RNF125, RPL38, ZNF600, SLAMF7, PMAIP1, EZR, AK2, TBL1X, EIF1AY, KLHDC4, SUSD1, STK24, NCDN, RPL8, ATP6V0D1, SSR4, ACADVL, RBBP8, MLLT6, APOL6, FNDC3B, GRN, CNOT9, BCR, GMPPB, HCST, HARS1, JAML, AKT2, BANF1, CELF2, NFKBIZ, DHRS3, PRKCB, HIVEP3, BCAT1, NINJ1, RPS18, C1QBP, RPL37A, PRPS2, PDLIM7, HSH2D, RAB5IF, FXYD5, HERC6, GEM, ARHGAP1, ATP5PO, CXCR6, NTRK2, CYB5B, GIMAP2, LRRC41, PABPC1, SLC35F2, PCNT, HNRNPC, YEATS4, KLRC1, TUBB4B, DMAC2, KIF2C, DUSP1, MACROH2A1, LRRC8C, CTPS1, HSPA5, CYBA, NME2, CCNB2, HLA-E, AKNA, KLRD1, DDX60L, PRR11, POP7, XRCC1, RAB9A, BMP8A, TRAF3IP3, IGFBP4, SYTL3, N4BP1, GSTK1, C1orf21, STMN1, ANP32B, LAIR2, PSMB7, SIVA1, STARD7, MTSS1, CSNK2B, PLEKHG2, SYAP1, RPS6, RPL14, PARP14, PTPN4, TIAM1, CSTF2, POLR3K, SLAIN1, ANXA5, SASH3, AGPAT4, PRF1, SQOR, TSEN54, PCLAF, IGF2R, PDCL3, ESYT2, SHFL, C1orf174, ADAM28, PLAC8, TNFRSF1B, KIF14, ATAD2B, LAPTM4B, PSMB8, RGS19, GOLPH3, KIF15, OCIAD2, MRPL28, FANCD2, ARPC1B, GLIPR1, PELI2, RDH10, DUT, CCT4, PRMT2, BPTF, RPLP1, NAP1L4, IL2RB, ZNF14, MRPL10, CRKL, EML2, CLEC2B, ZC3H7A, SERINC5, CDK6, IRF7, SLC25A11, NOP58, PRDX3, EXO1, EIF1, NAMPT, TXLNA, CARD16, DCAF5, RGCC, DDX3Y, GTSE1, RPS3, EPSTI1, COPRS, RNASEH2B, TRAF3, CCNB1IP1, EBNA1BP2, IKZF4, MEA1, COX6C, SARNP, ITGB7, POP4, MAF, LAP3, HTATIP2, CCR8, CYBC1, SEC22B, CEBPD, POLA2, SAE1, FBXO6, MCM10, PRKAG1, CASP2, TUFM, ST3GAL4, CD69, HECA, IL21R, STAT5A, CPSF3, HSPB1, POLR1E, CCNB1, MAN2A1, ADSL, AXIN1, FTH1, TRIM21, GPR155, SSRP1, RPS7, MMADHC, EWSR1, GADD45G, AKR1A1, RPS3A, TBL1XR1, KAT6A, HSPA9, NUDT19, ZNF184, PDIA3, JADE2, PSMC5, CMPK2, SIRT2, GRAP, NCK2, PSMB9, FOSB, SPOCK2, MCM7, NUDT5, ATP5MF, C12orf75, DIP2A, KDELR2, CDKN3, LLGL2, DYNC2I2, CLIC1, PLEKHB2, STK10, STRBP, PSMB2, ZC3HAV1, PARP12, RPS15, USP15, HIGD1A, MKI67, WDR76, NDC80, RPA1, FDPS, RAC2, HMGB2, IFITM2, HSPA1A, ABHD14A, GIMAP1, TNFRSF9, ADGRE5, MVD, CD83, KLHL28, TXK, SYT11, PYHIN1, RPL26, PDHA1, HIPK2, UBR7, GZMA, IFIT1, CDC42, SEC11C, RAB8A, MFSD1, ITGAE, STAM, GZMM, MRPL15, LGALS1, ENOSF1, INPP4B, SMAP2, IDS, RPL13, COMMD5, POLR2G, GALK1, CST7, UROD, ZNF124, HLA-DPA1, HERPUD2, LPCAT1, PSMB10, CD74, HEXIM1, FN3KRP, ADGRG1, PSMB3, GLRX, RPS27, STK38, HNRNPDL, TUBG1, PTPN6, SDF2L1, RPS16, PHB2, S1PR5, TUBA1A, BID, CCM2, KDM7A, CFAP20, MCM6, ACP1, ALKBH5, PTGER4, PLAAT4, THEM4, DDX21, PPID, NELL2, RPS14, PKMYT1, CDC123, UQCRFS1, XRCC5, PPP1R15A, MSH2, PNPLA8, FGL2, SRSF10, VMP1, ZBTB1, PRKCH, GABARAPL1, LEPROT, APOBEC3F, TNFRSF18, ASB2, LRP10, DGKE, CCT3, SAMSN1, TCF4, FAM111A, RAB11FIP1, GPI, GCNT1, ITGAX, RC3H1, CYTH1, YIPF3, ABHD2, BTG1, GDE1, SOD1, RPL31, CKAP5, SH2D2A, UBE2E3, AHNAK, KLRC3, RNF139, AHR, GOLIM4, FABP5, APOBEC3C, CHMP4A, CCT7, SATB1, ACTR1A, RBL2, RNF126, TPX2, GZMH, UBE2L3, AKAP13, TGFBR1, RBM38, SMC6, C11orf21, RPL3, PTP4A1, ATP8A1, SET, CKS1B, KLF3, NELFCD, VCPIP1, SUSD3, ATAD5, CIAO2A, HLA-DPB1, TBC1D4, JAK3, FKBP1A, CHCHD2, POLR3E, TNFSF13B, CASP10, LEO1, DDX24, KIAA0513, IMPDH2, HCFC1, PA2G4, TAP1, MATK, GDI2, SMC2, ANXA1, RBM3, NF2, CKAP2L, NAPRT, SLC29A1, PGM2L1, EBP, TBC1D15, DNAJA1, MRPS16, GFI1, KIAA2013, ATP5F1A, BTLA, LPXN, REV3L, PTPN1, CDCA7, IFIT3, LGR6, SPATS2L, RPSA, PDIA6, PHLDB2, PSMA6, ITGB1, CALM2, GIMAP4, ABHD17A, UAP1, FANK1, NFIL3, NDUFS2, UBE2N, PREX1, CTSA, RECQL, RFC2, SMS, DRG1, PDGFD, RTRAF, AHCY, RPS15A

Column: mmc4.xlsx-6_T-cell_Clusters-cluster
Genes (580): RPS6KA1, BTF3, GTPBP6, DENND2D, ARHGAP10, CPSF6, SLC24A1, CHMP1A, NSMCE1, CRTAM, ASL, NDUFB2, MED17, SPDYE5, SPN, PSD4, LBH, G6PD, CS, PHTF1, LACTB, EGR2, NRDE2, CTSA, RBM42, CLIC3, SELL, PRKDC, SEC14L1, PARP14, SNX10, UBE2V2, FBL, ACOT7, TPST2, IMMT, CDC42SE1, SLC25A32, POLR2J3, PSMD14, MAD2L2, PSMB10, TSN, EXOSC8, CAAP1, NFE2L2, LPAR2, NSA2, SSB, SNRPF, XPA, RUNDC1, FKBP2, YDJC, DDA1, PCNA, MPG, ZNF276, UIMC1, CDK5RAP3, CRKL, WTAP, HPS1, NMI, ARL6IP1, TSEN15, STARD3NL, PSMD4, OAS2, DBNL, RTCB, HACD4, NDUFA7, IFITM2, UHMK1, CCAR1, AUP1, SET, DNMT1, BPNT2, RNF41, RBM48, BRF1, LRP10, GMPS, CCL5, REL, LMF2, ILK, IRF7, GBP4, SF3A3, ATG13, SECISBP2L, SERPINB1, IBTK, POTEM, MGAT5, LMNB1, POLR1F, GADD45G, SGPL1, MRPS16, DNLZ, SNRPG, FEN1, PFN1, RAB9A, EOLA2, CCSER2, PSMA6, CEPT1, ZNF217, STMN1, MBD3, ITGA5, LNPEP, TBC1D20, KRI1, TTC38, SH3GLB2, PSME2, TAP2, RHOC, GPR65, TUBA1B, STRAP, IFI35, POLD2, GNL3L, ZNF195, BST2, PPIB, NELFA, U2AF1, COX5A, MLEC, TWF2, FRG1, PMM1, CENPF, HNRNPK, HMGN2, BAK1, PSPC1, HM13, SEC61A1, USP48, TAPBP, NAA20, PLAC8, ROMO1, NFKBIA, ABCB1, SRRM1, SH2D2A, PCSK7, UBE2I, GSE1, RABL6, DCTN3, PDAP1, LSM4, TMEM154, COX7C, UBA3, OAS3, PHAX, SOX4, MAP2K2, PVRIG, TENT5A, PRPF40A, DCP2, NBN, THEM4, CYB5R3, COPB2, IL12RB2, GFUS, RAD1, CPNE3, MED19, HCST, DNAJC9, PYCARD, STK26, UTRN, ABHD2, ATP6V1F, SIRAL2, PPP1R14B, COPS2, VBP1, B4GALT5, PEX16, DPF2, PRKX, SFT2D2, EMC3, TCIRG1, MRPS11, APPL1, KCTD9, LAMTOR2, ACADVL, EHMT1, WDFY1, TRAF4, TIMM13, PTPN6, FARSA, NABP2, RAB5IF, COX6C, SLC16A3, PSMA5, PSMD2, IFT25, FANCD2, APOBEC3D, EIF1AY, DNAJB14, AP4B1, AP3D1, PRKAR1A, UBE2E3, MRPS6, CFAP20, DDX19B, SZRD1, PBRM1, KBTBD2, PSMD3, MED30, DHX15, COX16, ETFA, DUSP2, CSK, CBX3, USP1, LNPK, RNF181, EZH2, STAM, PSMA2, ECI1, GRAMD1A, PRDX5, STX8, PPP3R1, RANBP1, RNF138, WAPL, NOL9, SEC22B, SSRP1, RALY, SLC39A10, KLHL6, LMO4, TIMP1, VAMP8, RAB8A, POLR2J, FOXP3, DDX60, C1orf174, SNRPD1, OTULINL, RRAGC, PPP1R8, SPCS2, RGS16, PRKAG1, ZNF611, RBM33, MUL1, MEMO1, TPI1, ERP44, RUVBL2, PLAAT3, DNAJC1, PSMG2, XAF1, GMNN, ZBTB35, DNAJC8, CASK, DCXR, SNRNP40, BRMS1, BCKDHA, TADA3, CST7, LSM3, APBA2, KLRK1, CBX4, TIPRL, SNX20, MTLN, CDK2AP2, GALNT2, SP100, PPP1CC, RMP64, GPAA1, PELO, CCT5, MOB3A, FBXO6, MIEN1, KDM1A, MICOS13, P4HB, ADGRE5, LSM2, ACTN4, PTPN2, UBE2L6, ICAM1, CHTOP, NCBP1, YWHAE, KDM6B, CYC1, U2AF1L4, ARLN, COX4I1, OLA1, SRSF3, RAB29, IFI44L, LSM7, STN1, POM121C, CSRP1, WBP2, MRPL38, ARL5B, BSG, NLRC5, TUBB, IDH2, SLC15A4, PLEKHA2, TMEM123, TSC22D1, MRPL48, FAM177A1, MNAT1, UBL5, DUS1L, NCBP2, SLC25A38, ITGA1, INIP, MRPL12, NME2, PGK1, TMSB4X, GRK2, PDIA6, RIF1, OASL, MTF2, ZNF830, HINT2, APOL1, CD247, TCOF1, CACUL1, TNPO3, MRPL22, SERPINB6, PPID, TMEM109, PSMB9, LAMTOR3, DERL2, TSTD1, DDIT4, TNFSF14, FIBP, TARS1, PSMC2, RTL8C, CWC15, TMEM33, OTULIN, DTX3L, TMEM160, OVCA2, ABI3, U2SURP, GPS2, IFNAR1, CHCHD7, PTGER2, POLR3K, USP47, MSL2, SERBP1, TNFSF10, GPANK1, LARS1, PPP2R1A, APMAP, LARP1, NCR3, CDC42, USP18, SMC1A, HMGN3, KRT10, MXD1, AAK1, DRAP1, ACTL6A, GET3, PDHA1, IER3IP1, MCM4, VDAC1, DGKZ, LITAF, FCRL6, CNOT2, AMZ2, BCCIP, PPP3CA, CARHSP1, ELOVL1, SLC39A1, WDR76, HGS, TIAM1, SACM1L, SLC25A11, TMC8, PEF1, CCDC167, OTUD5, FLI1, YAF2, PSMC1, CCL4L1, ZDBF2, TESK1, NSMCE4A, MRPS30, TMCO1, GBP1, MIF4GD, MORC3, ARID5A, NSD2, UNC50, SKAP2, H1-4, PDE7A, IFNG, NOP10, GATA3, SPTLC2, KMT5A, SMDT1, ATP5IF1, ATXN10, HEG1, CYRIB, PRDX3, ANAPC5, NDUFS8, COASY, TAOK1, ITPR1, PTPN18, RAD21, CALM3, SHFL, BANF1, PPT1, CRELD2, POLG, RAD51C, CNP, ACD, NOCT, HIF1A, NDUFA6, NFKB1, NME6, FASTK, EIF6, MRPL16, TMEM106C, AVPI1, RCOR3, NDUFS7, NR4A3, SMC4, CCS, PLSCR1, PIN1, ARAP1, NR4A2, SDHD, HYCC1, EIF4EBP1, KEAP1, NFIL3, SNRPB, EIF5AL1, RAB27A, CDYL, TMSB10, ASH1L, ARHGAP17, YIPF4, BLOC1S3, DENND3, GNPTAB, SLC25A39, ZCCHC2, C11orf98, SPATS2L, CCNT2, ATP5MC3, TARP, EXOSC3, TMEM205, GZMA, TMEM248, USP22, EIF5A, SLC25A45, PPP1R12A, IGFBP7, CCT8, CYBC1, CTSD, PSMC3, SARNP, STAU2, BRD10, MCM7, COLGALT1, SF3B6, CLEC2B, GLIPR2, UBA1, LRRC58, IPO9, PSMB3, NDUFA12, DCTD, PGM2L1, GTF3C5, GEM, NFKBID, ATP5F1E, NEDD8, RBBP7, AK6, NUCLEOLIN, MAP3K8, NGLY1, H2AX, CMTM3, TEX30, LYPLA2, VTA1, MRPL51, PDS5B, CTNNBL1, VRK1

Column: mmc5.xlsx-1_TN_vs_On_Treatment-Gene
Caption: proxy for evidence of pathway activation. We found numerous genes associated with cancer-associated pathways (**Table S5**)  Table S5. Highlighted Differentially Expressed Genes, Related to Figures 3 and 5Highlighted differentially expressed genes in each comparison group
Genes (24): IGFBP3, KRT19, BMP4, LYPD3, QPRT, SFTPB, NKX2-1, SFTPD, IDO1, CAV1, AGER, DKK1, KYNU, CLDN18, GPR87, CYP4B1, DLC1, AQP4, SFTPC, AQP1, NFIX, KRT16, SELENBP1, SUSD2

Column: mmc5.xlsx-2_RD_vs_PD-Gene
Genes (36): SUSD2, BMP4, IGFBP3, NAPSA, KRT6A, DLC1, ANXA2, SELENBP1, PEBP4, SFTPC, CYP4B1, AGER, PLAU, S100A8, S100A9, NKX2-1, GJB3, HOPX, KYNU, KRT13, AQP4, SERPINE1, IDO1, DKK1, PLAT, GJB5, SFTPB, GPR87, CXCL11, PLAUR, AIM2, PGC, NFIX, GJB2, CLDN18, SFTPD

Column: mmc5.xlsx-3_TH226-Gene
Genes (27): GJB2, ABCA1, GJB3, ANXA8, SFTPB, GJA1, AIM2, S100A9, DSG3, CLDN4, CLCA2, KRT16, TP63, AGER, AQP4, CLDN18, NAPSA, S100A8, KRT6A, PLAU, SFTPD, KRT14, GPR87, KRT5, IER2, PKP1, CYP4B1
